Paper: PMC12511786
Gene lists read by software from the paper's tables and supplementary files (Rummagene). Names were converted to human gene symbols, whatever the organism studied; row order is not kept.

Column: FSN3-13-e71026-s001.xlsx-Table_S3-Unnamed_3
Genes (18): APBB2 ARID1B AP1S3 KAZN CTNNA2 GCKR P3H2 NRP2 PLEKHM2 CDH18 SUGCT PPARGC1A OCM TNFSF14 MSRA KLB FTO FGF21
